Source: Rummagene, which extracts columns of genes from supplementary tables. Genes are given as human symbols even where the study used another organism, and not in the table's order.

Genes (21): CCNE2 CDK4 ZEB1 FCGR1A PDCD1 PTTG2 FGFR2 CDK6 TNFRSF4 FOXP3 E2F1 PGR CCNB1 ESR2 RB1 CD274 CDK2 MKI67 CCNA2 FGFR4 KRT14
Column: 41523_2025_Article_767.nxml-Table_2-Unnamed_0

Paper: PMC12162882
